Source: Rummagene, which extracts columns of genes from supplementary tables. Genes are given as human symbols even where the study used another organism, and not in the table's order.

Genes (13): MUL1, PIAS1, PIAS3, RASD2, SAE1, SENP1, SENP2, SENP3, SENP5, SENP6, SENP7, UBE2I, ZNF451
Column: fcvm-08-701583.nxml--Unnamed_1
Caption: SUMOs from SUMOylated proteins. The SUMO proteases in the SUMO pathway are listed in **Table 1**  Key enzymes in the SUMO pathwaySENP1SENP2SENP5SAE1SAE2UBC9PIAS1PIAS3PIASyRanBP2MAPLPc2/CBX4Smc5/6ZNF451ToporsZIP3RhesKAP1NSE2*SLX5/STUbLs*SIZ1*SIZ2SENP3SENP6SENP7

Paper: PMC8355363
